Source: Rummagene, which extracts columns of genes from supplementary tables. Genes are given as human symbols even where the study used another organism, and not in the table's order.

Genes (559): EIF4A1, PTX3, SUGCT, IGFBP4, RPS17, DMKN, TENT2, MEF2A, NECTIN3, NUCB2, SLC20A1, CTNNAL1, BATF3, ELOC, TNXB, TPT1, CNTFR, PTPRM, ITGA11, ECRG4, MATN2, HMGCLL1, BMPR1B, SIK1, UBR2, NT5DC2, PDE7A, SH3D19, PYCR1, APOC1, EZR, THBD, CLCF1, SLC2A1, EFNA1, AFG2A, DOCK11, KIF1C, HMOX1, SOD2, LXN, TOMM5, KDELR2, TRIB1, BAMBI, TBC1D8, NSF, TPM4, TGFBR3, FOXD2, CTHRC1, FRY, CAB39L, SBSPON, LIF, GPM6B, NFIA, TXN, SLC4A4, TMEM158, RAI14, TMEM71, CHPF, H2AX, TUBA1C, CDC42EP3, INSIG1, APOE, RPL13A, CREM, SNAI1, SNX29, CALCRL, BMP2K, TIMM23B, RPLP1, RTTN, ARL17A, SGK1, DENND1A, ZBTB20, NR4A1, ID4, ZNF385D, APBA1, DENND2A, MT1E, ANOS1, MYCBP, DNM1, TNMD, PEAR1, TNKS, NAMPT, CXCL14, CXCL1, FBXL4, DACT1, IER3, MMP27, CELF2, ABLIM1, RGS2, IL1R1, BICRAL, ARID5A, RPL17, DCLK1, LAMA2, PCED1B, EPAS1, DLC1, FGD5, GPC3, RPL41, KIAA1328, CCDC71L, CSRP2, STARD9, GREB1L, IRF1, CHMP1B, SSBP2, SEMA3C, CNKSR2, FHOD3, RIC1, FHL2, PRIM2, MAML3, MRAS, HERC3, DKK3, SERPINE1, MAFF, KMT2C, BMP5, HMCN2, SH3RF3, IGF1R, WDFY2, CREB3L1, ASAP2, EFNB1, CFI, JCAD, TPK1, STMN1, SESTD1, EPHA6, ABCA8, TCIM, OGN, TNC, MBNL3, TSPAN8, MT-ND4, EEF2K, MSC, THRB, ARHGAP12, GGCT, FGF14, ZNF521, ATP11A, AMD1, FBN1, FIG4, HIF1A, TASP1, TRIB2, RPL37, CHI3L1, SSH2, MSR1, ITGA1, EFNA5, SRGAP2, RPLP2, RBM33, RPL21, RGS3, TOB1, PLA2G4A, CARMIL1, TCEAL2, SDK1, ZBTB16, CPEB1, TRERF1, RGS16, STARD13, CNTN4, KANSL1, FGD4, SLC9A9, PDLIM2, EFCAB13, LINGO2, PPIF, EEFSEC, SLC2A3, OLFML2B, CTSC, MAMDC2, CACHD1, IGFBP7, KPNA2, RPS18, EHBP1, MITF, CEP152, ADGRD1, SERPINH1, HSPA9, A2M, DLGAP1, AVL9, NOX4, ARB2A, FRMD4A, IFI27, SMURF2, ALKAL2, NRP2, CRADD, NR4A2, STK32B, SNCG, PTN, ZNF438, VTI1A, LDLR, WDR7, MLLT11, EIF3A, SHISA6, GUCY1A2, HUNK, CACNA2D3, FYN, UTY, KLF5, LUM, ENOX2, HSPA2, PTBP2, NASP, RPL37A, HCFC1R1, NR2F2, PLP1, LAMC1, MT1A, EIF5B, USP24, CLDN1, SPARC, ADAMTS4, UST, BAG3, CRISPLD2, ST3GAL4, HPR, TM4SF1, FGL2, DCBLD2, ISYNA1, RPS6, LPP, POSTN, HAS1, EBF1, KTN1, LAPTM4B, AUH, SMAD3, CLASP1, NR3C2, NR4A3, CNN2, COL12A1, PIM1, SAA1, TBC1D19, FZD2, SPATA6, EIF4A3, TTC28, CTTNBP2, EDA, NEGR1, SERTAD1, ANGPTL7, GNL3, AUTS2, COMP, GLIS2, CDC14A, HSP90B1, ECE1, KLF7, CH25H, HMGN1, SFRP2, TCP11L2, STON2, CKAP4, VPS13B, SPAG17, AKT3, MARCKSL1, LGALS1, TBC1D22A, AVPI1, RUNX1T1, C7, DDX21, IGFBP2, GADD45B, MAP3K1, RERG, FILIP1, CMKLR2, NME1, POU2F1, RGCC, TRAF4, ACSS3, HSPA5, TUBB4B, ITSN2, TUBB2A, FSCN1, SCRG1, ANKRD39, TNRC6A, GADD45A, AQP3, UGCG, DUSP5, WSCD2, NR2F1, VMP1, KCNE4, STIM1, SLC16A1, TTC27, EVC2, CDH11, DNAJA1, PHPT1, ABCA6, ODC1, PDLIM4, RPL7, IPO7, PRDM6, ACTN4, SDC4, GRIA1, WDFY3, MDK, ACTN1, GCLM, TSPYL2, PLEKHA4, AFF1, RBP1, SLC38A5, RERE, DNAJC2, NHSL1, FAT4, PLXDC2, FAR2, MTMR3, RCN3, AGAP1, TNFAIP6, KLHL13, GLI3, ENTPD2, PRPF38B, ARHGEF3, CD82, PHLDA2, TBC1D12, NCKAP5, RASA1, EBF3, NGFR, EIF3J, ANGPTL4, FOSL1, MT1X, FMOD, KCND2, SOX9, DENND4C, LMO3, USP53, KANK1, XBP1, SVEP1, GPC1, CXCL3, HP, MAP2K5, CDKAL1, FAM20C, ARHGAP10, LVRN, PDGFA, CSRNP1, ZC3H12A, PLCB1, LRRC37A3, CXCL2, BIRC3, PCNX2, GRK5, CRABP2, CYCS, ETS2, BMP2, ICAM1, GEM, DOCK8, PDGFD, SLC22A3, FOXS1, PRKAG2, PPM1L, ITGB4, ELOVL5, DOCK4, SECTM1, KCNB2, RPL36A, UPP1, PXDNL, CKS2, NOLC1, GPD2, IL6, FOXO1, SOX5, ADAMTS5, UMAD1, SPHK1, DKC1, TMSB4X, TPCN1, FAM135B, PELI2, ARC, SPSB4, SFRP5, PAN3, ABCA9, MCOLN3, PRELID2, EPB41L3, MT2A, STAC, RPL26, PLK2, MT1M, VEGFA, RAB31, CLEC11A, NOP58, SULF2, LCOR, PACSIN3, PHLPP1, ACSL1, PCSK6, TTC7A, RASL12, CYP4Z1, MIPOL1, ARL4A, FNDC4, ATAD2B, FAM110B, ADAMTSL3, CCL2, ARHGAP6, ARHGAP24, P4HA3, PDE1A, EGFR, FANCL, IER5, EBF2, CDKN1A, STK39, PHLDA1, TUBB2B, TNRC6B, NUDT4, SMG6, TMEM108, SAMD11, OPHN1, ZMIZ1, HES4, SFRP4, ADRA1B, GOLGA8B, CBLB, ITPRIP, PID1, RARRES2, DUSP16, NOP56, IL16, TMEM135, LRBA, KCNT2, DISC1, CREB5, RPL31, TAGLN, ADAMTS1, SNTB1, ELMO1, A1BG, CAV2, TLE4, ADIRF, SLC25A33, NCOA2, MTSS1, BGN, LMX1A, ITGA10, HTT, NOP16, PCCA, ENPP1, KDM6B, NTM, ESR1, CDH19, MIF, DIAPH2, SOCS3, ID1, L3MBTL4, ARHGAP20, PDE1C, ATF3, ID2, PAM, LMNA, PLAUR
Column: mmc3.xlsx-C_Heatmap_Z-gene

Paper: PMC13562069
